Gene lists read by software from the paper's tables and supplementary files (Rummagene). Names were converted to human gene symbols, whatever the organism studied; row order is not kept.

Genes (5): TET2, KDM5C, KDM5B, KDM5D, KDM5A
Column: v1.xml-Table_1-Enzyme

Paper: PMC10238656
